Paper: PMC6900948
Gene lists read by software from the paper's tables and supplementary files (Rummagene). Names were converted to human gene symbols, whatever the organism studied; row order is not kept.

Column: BMRI2019-8567306.nxml--Gene_name
Caption: of RNA reverse-transcribed to cDNA. Primers were designed from Primer-BLAST (https://www.ncbi.nlm.nih.gov/tools/primer-blast) and listed in **Table 1**  The primers of the top 10 hub genesAKT1MYCEGFRACTBCDC42IGF1FGF2CXCR4MMP2LYNGAPDH
Genes (11): FGF2, LYN, GAPDH, CXCR4, ACTB, AKT1, MMP2, MYC, IGF1, EGFR, CDC42
